Paper: PMC7442798
Source: Rummagene, which extracts columns of genes from supplementary tables. Genes are given as human symbols even where the study used another organism, and not in the table's order.

Column: 41467_2020_17926_MOESM12_ESM.xlsx-Supplementary_Figure1-Unnamed_1
Genes (14): OTUB1, OTUB2, OTUD1, OTUD3, OTUD4, OTUD5, OTUD6A, OTUD6B, OTUD7A, OTUD7B, TNFAIP3, VCPIP1, YOD1, ZRANB1
